Gene lists read by software from the paper's tables and supplementary files (Rummagene). Names were converted to human gene symbols, whatever the organism studied; row order is not kept.

Genes (11): TLR4 TLR7 TLR10 TLR2 TLR9 TLR8 TLR1 TLR5 TLR6 GAPDH TLR3
Column: fimmu-09-02293.nxml--Unnamed_0
Caption: H Minus First Strand cDNA synthesis Kit” (Thermo Scientific). A minimum of 5 × **1**  GAPDH and TLR-specific primer sequencesGAPDTLR1TLR2TLR3TLR4TLR5TLR6TLR7TLR8TLR9TLR10

Paper: PMC6191518
